Gene lists read by software from the paper's tables and supplementary files (Rummagene). Names were converted to human gene symbols, whatever the organism studied; row order is not kept.

Genes (6): C3, C2, C6, C5, C7, C4A
Column: mmc1.docx-5-Scree

Paper: PMC9048584
